Paper: PMC6546744 (part 1 of 11)
Gene lists read by software from the paper's tables and supplementary files (Rummagene). Names were converted to human gene symbols, whatever the organism studied; row order is not kept.

Column: 41467_2019_10307_MOESM8_ESM.xlsx-D458J4_SNP-Hugo_Symbol
Caption: BET-bromodomain containing genes, rescue genes, or their associated pathways (Supplementary Data Files 6 and **7**)  Supplementary Data 7
Genes (219): TRIM29, WNK2, HAUS2, ANKRD22, ANKRD30BL, LGI1, AAK1, RGPD3, TSC1, CD14, OSGIN1, GPR143, TPTE, TESK1, WDFY4, MYH6, PLXNB2, BNIP5, DSCAM, LSR, SUPT6H, SLC35D1, TMIGD1, CLTRN, CD81, ST3GAL4, SOX9, CEACAM6, PARG, VPS13D, PTPN4, ITGB5, SIGIRR, TES, RYR2, MROH6, TMEM63C, SMG6, PKHD1L1, RPL36A, TNNT3, GPR55, PRMT8, PLEKHA5, EPRS1, CCL13, FANCD2, ZNF318, ADAMTSL2, LRP2, CHIT1, EP300, RAD50, NLRP3, MPDZ, ITCH, EML4, PECR, GTF2B, SNTB1, RPS6KA3, TRIOBP, ZAN, HRCT1, TECR, RBM39, ZNF705G, PRSS27, UTP20, URI1, USP34, VAV1, MATN2, ZFHX3, MEF2D, AMT, SYNE1, BCL2L14, TSC2, PRSS1, AUH, LEP, SELE, ZNF98, MORC1, GOLGA8K, KIF1B, HOXA10, OSBPL9, CRHR1, FBXW10, MET, AGBL4, PANK1, PCDH15, SLC6A8, TMEM200C, DYRK4, CLIP2, KRTAP5-10, BRPF3, CARS2, MCCC1, AASS, TMEM247, TAF1, CNMD, FRG1, PDPR, MRPL54, PIP4K2A, NDRG2, STS, ENPP7, P2RY6, KRT5, FCGR3A, GRK2, STARD13, BRAF, FGF10, CFTR, MAMLD1, MYRF, AIG1, RFPL4AL1, SMC4, KLK6, ITGAV, TFR2, COL5A2, TG, B3GNT3, SERINC2, MYCBP2, TESPA1, CCDC150, RUFY2, PLOD3, ZFYVE26, PAF1, ASAH2, GLI3, SNX14, RAD21L1, SMOC2, RIPOR3, YME1L1, GLG1, NLK, CST9, LMNB2, TNFAIP2, ST8SIA3, CEP89, OR4C3, RIPOR2, DYM, MUC17, PCNT, SBNO2, ZNF718, ZNF763, COPS3, SNAI2, EVI5, ZNF729, EIF2S3B, TBXAS1, FOLH1, ANKS3, DDX11, SEMA5A, TMPRSS11B, AGAP6, IFNL2, CPS1, EIF5B, NXF3, ATCAY, ADAMTS20, SLC34A1, CACNA1C, UROC1, EZHIP, MYH4, DRD5, COL9A2, GTF2I, HSD17B3, OCRL, PRDM5, LCN6, NUP93, HLX, VPS13B, ACOT11, PSEN2, PAPPA2, GRIA2, CST7, S1PR3, SLC39A3, UST, RYR1, ESRP1, INSYN2B, TMEM50A, ANKRD44, STIL, FRAS1, YIPF4, ATP8B1, INTS2, HLA-DQA1, BPI, OPTC, UBXN11, SH3RF3

Column: 41467_2019_10307_MOESM8_ESM.xlsx-D458J4_SNP-i_HGNC_Ensembl_Gene_ID
Caption: BET-bromodomain containing genes, rescue genes, or their associated pathways (Supplementary Data Files 6 and **7**)  Supplementary Data 7
Genes (198): PCNT, LCN6, HLA-DQA1, CCL13, HOXA10, UBXN11, ADAMTSL2, TNNT3, COPS3, SLC35D1, PLXNB2, TG, EML4, PRMT8, FBXW10, COL5A2, TRIM29, BRPF3, SH3RF3, FRAS1, PRSS27, PECR, ACOT11, VPS13B, WNK2, GPR143, HRCT1, ZNF729, SYNE1, FCGR3A, HSD17B3, SEPTIN9, CLIP2, FRG1, OSBPL9, PCDH15, URI1, CFTR, FOLH1, SMOC2, NDRG2, NXF3, ITGB5, LGI1, EP300, CLTRN, AGBL4, WDFY4, RYR2, ZAN, HAUS2, ST3GAL4, PRSS1, CHIT1, S1PR3, ANKRD30BL, STARD13, AIG1, DYM, PSEN2, DRD5, SLC34A1, GTF2B, TFR2, SERINC2, CEACAM6, RIPOR2, NLK, ZNF718, CARS2, RAD21L1, TSC1, UST, SMC4, PARG, KRTAP5-10, BPI, SEMA5A, TAF1, EZHIP, EIF5B, ZFHX3, TBXAS1, TMPRSS11B, ZNF318, NLRP3, MEF2D, CD81, SNX14, PLEKHA5, MORC1, ATP8B1, PDPR, ASAH2, RFPL4AL1, AMT, COL9A2, INSYN2B, DDX11, SLC39A3, RPL36A, STIL, MYH4, FANCD2, MCCC1, STS, MROH6, MAMLD1, SMG6, CCDC150, GOLGA8K, GRIA2, PANK1, ANKRD44, MUC17, TESPA1, ENPP7, RIPOR3, ITGAV, BRAF, AASS, EVI5, GRK2, ITCH, SLC6A8, ZNF763, MYRF, RBM39, DYRK4, USP34, PAPPA2, LEP, OSGIN1, CACNA1C, SNAI2, CPS1, ST8SIA3, LMNB2, ZNF98, AGAP6, AUH, RGPD3, SNTB1, GLI3, CNMD, LRP2, MET, GPR55, TMEM63C, CD14, TRIOBP, TESK1, ANKRD22, CST7, KIF1B, RUFY2, UROC1, PLOD3, PKHD1L1, ANKS3, DSCAM, RAD50, MPDZ, TSC2, OCRL, FGF10, GPAT3, YIPF4, PTPN4, TES, MYCBP2, ESRP1, KRT5, ZNF705G, CRHR1, PIP4K2A, OPTC, BCL2L14, TMEM50A, ATCAY, HLX, PRDM5, IFNL2, MRPL54, TMEM200C, NUP93, RPS6KA3, TECR, VPS13D, CST9, EPRS1, MYH6, SOX9, BNIP5, YME1L1, SELE, LSR, AAK1

Column: 41467_2019_10307_MOESM8_ESM.xlsx-D458J4_SNP-i_HGNC_Ensembl_ID_supplied_by_Ensembl
Caption: BET-bromodomain containing genes, rescue genes, or their associated pathways (Supplementary Data Files 6 and **7**)  Supplementary Data 7
Genes (217): NUP93, S1PR3, AUH, RYR2, CST9, PCDH15, CACNA1C, COPS3, ANKRD22, CHIT1, MYH4, HRCT1, ESRP1, TSC2, NXF3, ITGAV, SNTB1, ZNF718, TNFAIP2, STS, YME1L1, KRTAP5-10, ADAMTS20, MPDZ, ZNF98, MUC17, MET, SLC6A8, P2RY6, EZHIP, TMPRSS11B, STARD13, TESK1, ANKRD30BL, ENPP7, ITCH, OSBPL9, CLTRN, UBXN11, MYRF, ZFHX3, TMEM200C, TMIGD1, PLEKHA5, HLX, ZAN, GPR143, IFNL2, CST7, GLG1, GPAT3, EVI5, ACOT11, GPR55, AMT, DRD5, LEP, TRIOBP, TSC1, RPS6KA3, FBXW10, EP300, YIPF4, KIF1B, MYH6, TBXAS1, ZNF729, BRAF, PIP4K2A, TNNT3, MORC1, SBNO2, SYNE1, ZNF705G, CFTR, PRSS27, MROH6, PRMT8, BRPF3, GTF2B, CRHR1, URI1, SMOC2, PARG, AIG1, PDPR, TES, TAF1, PRDM5, SEMA5A, ANKS3, COL5A2, INSYN2B, PRSS1, MAMLD1, GRIA2, RFPL4AL1, RGPD3, SH3RF3, FGF10, PLXNB2, SNX14, CLIP2, DYRK4, PECR, SEPTIN9, MCCC1, UROC1, KRT5, AGAP6, LMNB2, RYR1, RAD21L1, SNAI2, CEACAM6, B3GNT3, OPTC, CCL13, EML4, ASAH2, ZFYVE26, CCDC150, MYCBP2, VPS13B, RPL36A, KLK6, FANCD2, FRAS1, CARS2, LRP2, TESPA1, DYM, RUFY2, SERINC2, GRK2, ST8SIA3, LCN6, PAF1, SMC4, RIPOR3, CD81, NLRP3, RIPOR2, UST, FOLH1, SLC34A1, UTP20, WNK2, DSCAM, COL9A2, TECR, GTF2I, NLK, EPRS1, PANK1, GLI3, EIF5B, SUPT6H, OR4C3, LSR, SLC39A3, TFR2, SOX9, PKHD1L1, BCL2L14, HOXA10, NDRG2, ST3GAL4, INTS2, FCGR3A, MEF2D, ZNF763, BPI, RBM39, VAV1, WDFY4, CPS1, PAPPA2, TPTE, FRG1, HAUS2, PSEN2, CD14, PLOD3, GOLGA8K, DDX11, ATCAY, SLC35D1, PCNT, CNMD, TMEM63C, BNIP5, ITGB5, LGI1, ZNF318, MRPL54, HSD17B3, OSGIN1, HLA-DQA1, SMG6, VPS13D, CEP89, OCRL, TG, AASS, ANKRD44, USP34, SELE, AGBL4, TRIM29, PTPN4, TMEM50A, ATP8B1, RAD50, ADAMTSL2, STIL, AAK1

Column: 41467_2019_10307_MOESM8_ESM.xlsx-D458J4_SNP-i_HGNC_Previous_Symbols
Caption: BET-bromodomain containing genes, rescue genes, or their associated pathways (Supplementary Data Files 6 and **7**)  Supplementary Data 7
Genes (57): GTF2I, VAV1, CEP89, UBXN11, PAPPA2, STS, RPL36A, SNAI2, EML4, TRIOBP, FOLH1, S1PR3, WDFY4, TSC2, GPR143, PANK1, CD81, TMEM63C, CCL13, RYR2, MROH6, SYNE1, SMC4, STARD13, B3GNT3, KRT5, PSEN2, ZFHX3, RBM39, MYRF, AGAP6, ESRP1, PIP4K2A, ZFYVE26, INTS2, ST8SIA3, URI1, INSYN2B, DRD5, CNMD, TMIGD1, LGI1, ACOT11, RIPOR2, HLA-DQA1, SMG6, SBNO2, CRHR1, IFNL2, SH3RF3, MORC1, COL9A2, PCNT, SNTB1, MAMLD1, TESPA1, SERINC2

Column: 41467_2019_10307_MOESM8_ESM.xlsx-D458J4_SNP-i_dbNSFP_Ensembl_geneid
Caption: BET-bromodomain containing genes, rescue genes, or their associated pathways (Supplementary Data Files 6 and **7**)  Supplementary Data 7
Genes (59): NRDC, MPDZ, GRIA2, SMC4, TESK1, TSC1, VAV1, GPR55, EIF5B, DSCAM, GLG1, DRD5, FRG1, MUC17, ITGAV, FCGR3B, EVI5, TNFAIP2, MYCBP2, CCDC150, MRPL54, TESPA1, SNX14, PRSS27, GPAT3, RYR2, LSR, HRCT1, AASS, P2RY6, SELE, ADAMTSL2, ZNF729, EP300, GLI3, SBNO2, TMEM200C, INTS2, RIPOR2, MET, UST, COPS3, ST8SIA3, CNMD, SUPT6H, LEP, B3GNT3, ANKRD22, TMPRSS11B, TES, CST9, BNIP5, TAF1, SOX9, YME1L1, AIG1, ZAN, CST7, RBM39

Column: 41467_2019_10307_MOESM8_ESM.xlsx-D458J4_SNP-i_dbNSFP_genename
Caption: BET-bromodomain containing genes, rescue genes, or their associated pathways (Supplementary Data Files 6 and **7**)  Supplementary Data 7
Genes (59): TNFAIP2, INTS2, MYCBP2, S1PR3, B3GNT3, RIPOR2, CCDC150, TMEM200C, AIG1, FCGR3B, YME1L1, LSR, CNMD, HRCT1, FRG1, ITGAV, NRDC, EVI5, PRSS27, TES, AASS, GPR55, MPDZ, TMPRSS11B, UST, SNX14, MET, GRIA2, TESPA1, TESK1, SUPT6H, P2RY6, COPS3, DSCAM, ANKRD22, ZNF729, RYR2, VAV1, TAF1, EIF5B, GLG1, DRD5, ADAMTSL2, SBNO2, GLI3, MUC17, CST7, TSC1, ZAN, RBM39, SMC4, BNIP5, EP300, SOX9, ST8SIA3, CST9, MRPL54, SELE, LEP

Column: 41467_2019_10307_MOESM8_ESM.xlsx-D458J4_Indel-version_2_4
Caption: BET-bromodomain containing genes, rescue genes, or their associated pathways (Supplementary Data Files 6 and **7**)  Supplementary Data 7
Genes (233): LEPR, IFI27L1, GPR137B, CA10, CDK10, C2orf42, PDGFC, CLSTN1, PRIMPOL, GLIPR1L2, SMARCAL1, UGGT1, CFAP36, MX1, CACNG8, PAX6, ZDHHC20, CATIP, ANKLE1, VPS13A, HSD17B4, HGSNAT, LYPLA2, SLIT2, INSIG2, MGAT4A, CCDC25, NCOR2, BCL7A, RBM33, TM6SF2, RANBP2, MUC16, AVPR1B, DGKQ, KHDRBS2, ZNF609, IDE, CGA, ST6GAL2, STX17, WWC3, SLC16A10, SYTL2, NAA40, NUP153, TRIM37, E2F8, EPHB3, GDAP2, MUC19, SMAD9, TMEM67, SMG1, WHR1, SOX8, RELN, CCNT1, HSD17B7, GJC1, ORC4, MEIOB, RPH3AL, PDE4DIP, HIVEP3, NPR2, SP1, TNRC6C, HAUS4, NUTM2F, FAM131C, MYO1D, AP1B1, RCAN2, GULP1, MTFR2, PRMT8, DNAH5, CCDC62, NCAPD2, TIPARP, FSD1L, MED13, ZNF559, CLASRP, RBM18, SPAAR, MYO5C, SORCS1, CCDC3, YTHDC2, XYLT1, CA1, ITPR1, PLA2G1B, PDGFRB, MARF1, HOXB3, CCDC57, PDE6G, MESP2, TAS1R2, OTOA, TEFM, UBE2B, NOXRED1, FCHO1, CDC14A, PPP2CA, ZNF804B, NDUFS3, GPSM2, ATF7, CUL4B, GEMIN2, RYR1, PRRC2C, MECOM, RPS3, DNAJC11, ROCK1, MED12, XRN1, EIF3A, SYT2, ICAM5, ANKRD24, ANKH, NAALAD2, KIAA1549, SMAP1, CUBN, LYLDT1, NUP210L, PCNT, SCML2, AHCTF1, LAP3, KCTD15, GMEB1, SYNE2, DNM3, PPP1R14D, C3, RTEL1, GPR15LG, ARL8B, UBE2Q2, MORC1, TGM4, MLH1, TRAK1, ALDH9A1, HDAC2, MDN1, SLC11A2, BLTP3B, MSH2, MPND, VSX2, SLC66A2, PCMT1, SEC23A, LRP6, DMC1, CARD8, PPL, SPMIP6, FRS3, RCL1, KRTAP4-3, FGFR4, PRPF4, DNAAF4, LONP2, RIN2, SAFB, GSR, NBPF12, POTEF, KMT2B, POGLUT3, FRG1, ITGAL, ARHGAP6, CPA2, GYPC, PTK2, ABHD12, ASMTL, CYP2W1, ANKRD27, SLC51A, ANKRD36C, NBR1, FOLH1, DPPA3, OTX2, KPNA7, MYOC, ANGPT2, NFS1, SLC6A3, DGKA, VIM, PKHD1, SGSM3, DMXL1, DNAH8, USE1, CDC16, TMEM154, DEPDC5, TENT5C, RB1, LAMA5, RBL1, FHAD1, RPS3A, PDLIM3, KLF10, EPHA4, RUNX2, KRTAP9-1, TACC2, CERCAM, PILRB, MRPL10, KMT2C, PHF11, MGP, FRMD4B, PPOX

Column: 41467_2019_10307_MOESM8_ESM.xlsx-D458J4_Indel-Unnamed_228
Caption: BET-bromodomain containing genes, rescue genes, or their associated pathways (Supplementary Data Files 6 and **7**)  Supplementary Data 7
Genes (200): ARL8B, GPR137B, POGLUT3, LRP6, GPR15LG, GYPC, SLC66A2, CLSTN1, SORCS1, VPS13A, NCOR2, ST6GAL2, AP1B1, ANKRD36C, PPOX, NAA40, EPHB3, PRIMPOL, TMEM154, HSD17B4, TEFM, SPMIP6, PCMT1, UBE2B, PPL, DEPDC5, LAMA5, RBM18, CACNG8, DGKQ, SYT2, PDE4DIP, RUNX2, NOXRED1, PCNT, SLIT2, KRTAP4-3, TGM4, ZNF804B, ABHD12, CCDC57, KLF10, ANGPT2, FAM131C, SMAD9, MX1, KHDRBS2, NDUFS3, CDK10, VIM, PDGFC, NCAPD2, POTEF, WHR1, CUBN, UGGT1, SPAAR, ORC4, PILRB, STX17, LYPLA2, TNRC6C, PRPF4, TRAK1, SMG1, MECOM, MPND, CYP2W1, MGAT4A, MYOC, GMEB1, IDE, DNAAF4, SMAP1, MGP, TENT5C, CARD8, RCAN2, XRN1, RIN2, HAUS4, CERCAM, PLA2G1B, PPP2CA, CDC14A, CCNT1, MRPL10, KRTAP9-1, NUP210L, RANBP2, SCML2, CDC16, C2orf42, GSR, AHCTF1, NAALAD2, CCDC3, PKHD1, RPS3A, FSD1L, RB1, CUL4B, E2F8, FRMD4B, ANKH, RPH3AL, ANKLE1, DNM3, FRS3, LYLDT1, C3, RELN, EPHA4, CGA, SOX8, MORC1, ZDHHC20, HGSNAT, MSH2, TACC2, SLC51A, PTK2, YTHDC2, PDGFRB, BCL7A, RBM33, HDAC2, SMARCAL1, HSD17B7, GDAP2, ZNF559, KPNA7, CA10, NFS1, LEPR, ROCK1, PRRC2C, OTOA, SYNE2, TAS1R2, RTEL1, TMEM67, EIF3A, SYTL2, DPPA3, ALDH9A1, GEMIN2, ARHGAP6, SLC11A2, PRMT8, SEC23A, GULP1, CLASRP, SLC6A3, DMXL1, PPP1R14D, FGFR4, FRG1, MDN1, NUTM2F, UBE2Q2, WWC3, MLH1, HIVEP3, NPR2, NUP153, PHF11, BLTP3B, DMC1, MEIOB, LONP2, GPSM2, RBL1, KMT2C, INSIG2, OTX2, CCDC62, MED12, CCDC25, PAX6, FHAD1, RCL1, AVPR1B, DNAJC11, SGSM3, FOLH1, SLC16A10, LAP3, MTFR2, DNAH8, MARF1, KIAA1549, MUC19, XYLT1, DNAH5, HOXB3, CPA2, TIPARP, PDLIM3, ASMTL

Column: 41467_2019_10307_MOESM8_ESM.xlsx-D458J4_Indel-Unnamed_229
Caption: BET-bromodomain containing genes, rescue genes, or their associated pathways (Supplementary Data Files 6 and **7**)  Supplementary Data 7
Genes (227): MGP, TGM4, SEC23A, PPP1R14D, KPNA7, NBPF12, DNAJC11, CUBN, VSX2, NOXRED1, MORC1, EIF3A, ANKRD27, CDC14A, HGSNAT, NBR1, ROCK1, MTFR2, GSR, PPL, SORCS1, DMXL1, FCHO1, KMT2B, CCDC3, LAMA5, NUP210L, PTK2, OTX2, CLSTN1, E2F8, ITGAL, ANKH, INSIG2, MECOM, ANGPT2, MYO5C, LRP6, GYPC, LEPR, CA1, CERCAM, ZNF804B, MX1, FRG1, TAS1R2, ANKLE1, ANKRD36C, SPMIP6, VPS13A, GEMIN2, SLIT2, NDUFS3, PAX6, KMT2C, RPS3, POGLUT3, FHAD1, FAM131C, SYNE2, RBL1, CACNG8, ICAM5, XRN1, CLASRP, PLA2G1B, MESP2, TMEM67, KHDRBS2, PRMT8, ALDH9A1, VIM, DPPA3, CCDC57, KRTAP4-3, UBE2B, CCNT1, TRAK1, GPR15LG, LONP2, SMAD9, ATF7, ST6GAL2, SLC66A2, ARL8B, TEFM, DGKQ, ZDHHC20, TRIM37, ZNF559, SLC11A2, WWC3, SGSM3, KRTAP9-1, UGGT1, ITPR1, DNAAF4, PDE6G, PCNT, RYR1, GMEB1, BCL7A, PHF11, SAFB, KIAA1549, GPR137B, OTOA, WHR1, FSD1L, CDC16, FRMD4B, SLC51A, ANKRD24, SYT2, SMG1, MUC16, PPP2CA, CA10, GDAP2, RANBP2, MRPL10, IFI27L1, POTEF, CCDC62, SLC6A3, SOX8, DNAH8, MSH2, DEPDC5, TIPARP, KCTD15, CCDC25, MUC19, ASMTL, LYPLA2, CUL4B, IDE, CDK10, RPS3A, SPAAR, USE1, AVPR1B, BLTP3B, AP1B1, RELN, CPA2, MGAT4A, MEIOB, PILRB, RB1, RPH3AL, SLC16A10, MYO1D, DMC1, EPHB3, C2orf42, MLH1, PRIMPOL, NCOR2, ABHD12, HAUS4, KLF10, AHCTF1, UBE2Q2, STX17, TNRC6C, NAA40, DGKA, LAP3, RIN2, NAALAD2, FGFR4, MED12, SYTL2, NPR2, DNM3, TENT5C, CGA, MARF1, HOXB3, PRPF4, RCAN2, TACC2, LYLDT1, HDAC2, XYLT1, NCAPD2, YTHDC2, CARD8, GPSM2, ARHGAP6, SMARCAL1, FRS3, NUTM2F, PDGFRB, PDLIM3, PKHD1, HSD17B4, DNAH5, MYOC, RBM33, SCML2, C3, HSD17B7, RUNX2, CYP2W1, NUP153, TMEM154, PRRC2C, EPHA4, RTEL1, PDGFC, PCMT1, FOLH1, MDN1, SMAP1, NFS1, GULP1, RBM18, HIVEP3, RCL1, ZNF609, GLIPR1L2, MED13, PPOX, ORC4, PDE4DIP

Column: 41467_2019_10307_MOESM8_ESM.xlsx-D458J4_Indel-Unnamed_238
Caption: BET-bromodomain containing genes, rescue genes, or their associated pathways (Supplementary Data Files 6 and **7**)  Supplementary Data 7
Genes (62): ARL8B, RTEL1, BCL7A, HGSNAT, RPS3A, FAM131C, SGSM3, ICAM5, CERCAM, ORC4, GPR137B, MSH2, OTOA, SLC11A2, NUTM2F, CUBN, PKHD1, ITGAL, TAS1R2, EPHA4, SLC6A3, RCAN2, PDE4DIP, RBM33, PRIMPOL, RB1, ST6GAL2, TEFM, PDE6G, FOLH1, VPS13A, NOXRED1, DGKQ, NBR1, SLIT2, NBPF12, PCNT, IFI27L1, ABHD12, UGGT1, KRTAP9-1, MORC1, TRIM37, RANBP2, TMEM67, NAA40, AVPR1B, EPHB3, MYOC, POTEF, GPSM2, CCNT1, KMT2C, MLH1, HAUS4, MEIOB, LAP3, KLF10, CLASRP, MED13, PDGFRB, ANKLE1

Column: 41467_2019_10307_MOESM8_ESM.xlsx-D458_J3_SNP-Hugo_Symbol
Caption: BET-bromodomain containing genes, rescue genes, or their associated pathways (Supplementary Data Files 6 and **7**)  Supplementary Data 7
Genes (269): ZNF729, RNF130, STS, TMSB10, PITPNC1, IL36G, CPS1, CCNY, LSR, SLC6A8, OR2T8, SERINC2, PLCH1, PHGR1, RAD50, CLCC1, KRTAP5-5, ESRP1, FAM241B, HPCAL1, VPS13B, CD14, COPS3, SNTG2, NUDT10, SBNO2, TNFRSF11A, PECR, POTEH, MAN2C1, EVI5, SHC3, EIF2S3B, CCDC7, GTF2I, ANKRD36, SLFN12L, APOBEC3C, LEP, TUBGCP3, TRIO, BRINP1, EIF5B, TNFAIP2, KIF6, CLDN4, MEF2D, SLC39A12, WDR26, FLYWCH1, GLRA2, CEP164, GLI3, GDPD5, URAD, RYR2, ZNF692, PIP4K2A, FRYL, ST8SIA3, ITGAV, TRIP11, RUSC1, PKHD1L1, CEACAM6, IRF2BPL, CCL13, NAT8, RIPOR3, PITPNB, EPRS1, BRCA2, FRG1, EHBP1L1, CDIN1, ZNF33B, TMEM247, SELE, PAPPA2, CLIP1, URI1, IGF2R, CLIP2, ABCC10, DDX46, SSX7, RYR1, WNK2, HSPA14, KMT2C, TMEM63C, ZNF217, HMCN1, DYRK4, BRPF3, CSNK1G2, TXNIP, PRMT8, ADAM8, AGBL4, RPS27, TRIM37, OSGIN1, OR5H6, OTOF, HLA-DQA1, AGAP6, TAS2R31, KRTAP13-2, RIPOR2, USO1, VAV1, NDRG2, PLOD3, ZNF318, FRG2B, INTS2, POLR2J2, PDLIM4, ACSL3, CRHR1, YME1L1, LRRC74A, TMPRSS11B, JAM3, KIF1B, ANKRD30BL, SLC34A1, TMPRSS11F, NOC2L, BNIP5, CHCT1, AICDA, EP300, MYOF, PAF1, TMEM200C, PLEKHA5, CFTR, PLXNA2, PLXNC1, ZNF763, STPG1, TMEM210, POLR3A, PTPN4, RGPD2, HSD17B3, DRD5, NBPF14, DISP3, RBM39, TFR2, MOSPD3, TMEM91, PAK2, GALNT9, FCGR3A, ZFYVE26, FAP, TAS2R19, FAM131C, PLD4, COL9A2, SEZ6L, PTCD1, TESPA1, FBXW10, G3BP1, TIMM44, INSYN2B, FGF10, GIGYF2, HTR7, ZAN, UBXN11, CHIT1, TECR, AIG1, DYM, ANKRD36C, FOLH1, ZNF521, ATR, S1PR3, NXF3, RPS6KA3, FRAS1, SART3, ANKRD13C, LAMA3, SRL, CAPN5, MYRF, ENPP7, GTF2B, MYO7B, G6PD, C10orf67, CPSF7, MYCBP2, SMOC2, HTR3E, PI15, MED13, PIP5K1C, ZFHX3, ZNF141, DDAH2, KCNQ1, UROC1, LZTFL1, KCNIP3, PM20D1, LRP2, RUBCNL, UST, TG, PSG5, TRAF1, IFNL2, RAD21L1, KPNA4, CRY2, KRTAP5-4, ASAH2, PLPP5, KRT5, SNAI2, MT-ND1, AUH, OR4C5, RTEL1, NUP155, PARP4, P2RY6, TAF1, DSCAM, TMIGD1, USP7, CCDC150, NLRP3, GPR55, ST3GAL4, DEUP1, EHMT1, CRYL1, IRAG1, SEMA5A, BEST4, PLEKHH1, NEB, TSC2, MATN2, TBXAS1, COA7, SERPINE1, CD81, MPDZ, OCRL, REEP6, TSC1, MUC17, LDHA, ZNF718, ITCH, TGM2, RAB6B, CHRFAM7A

Column: 41467_2019_10307_MOESM8_ESM.xlsx-D458_J3_SNP-i_HGNC_Ensembl_Gene_ID
Caption: BET-bromodomain containing genes, rescue genes, or their associated pathways (Supplementary Data Files 6 and **7**)  Supplementary Data 7
Genes (231): TG, RTEL1, ENPP7, FOLH1, UBXN11, RIPOR2, TMEM210, ATR, ADAM8, CLIP1, MAN2C1, PLOD3, RUSC1, FBXW10, MYRF, DISP3, GLI3, ZNF318, TAF1, ESRP1, BRINP1, HSPA14, DSCAM, SNTG2, FRAS1, CEP164, TECR, EVI5, TSC1, FRG2B, RPS6KA3, NDRG2, FAP, RUBCNL, KCNIP3, PM20D1, CD14, CPSF7, CCL13, FGF10, SEPTIN9, OR5H6, KRTAP5-5, OR2T8, ZAN, IL36G, CCDC7, TMSB10, GPR55, GTF2B, PAPPA2, DDX46, FRYL, ZNF33B, KPNA4, ZNF692, TGM2, TRAF1, LDHA, HLA-DQA1, WDR26, PTPN4, PKHD1L1, ITCH, TMPRSS11B, LAMA3, MUC17, DDAH2, NXF3, CEACAM6, BEST4, PITPNB, TBXAS1, GALNT9, AUH, EPRS1, LEP, CRYL1, IGF2R, POLR2J2, KCNQ1, STPG1, ZNF729, PLPP5, EP300, TAS2R19, CCNY, ASAH2, CPS1, ANKRD36C, SLC34A1, G3BP1, NAT8, TFR2, CLCC1, CRY2, CD81, ZNF718, C10orf67, COPS3, UROC1, SHC3, JAM3, HTR3E, TNFRSF11A, KIF1B, KMT2C, SSX7, OTOF, IFNL2, MPDZ, SEMA5A, PDLIM4, WNK2, URAD, SELE, NLRP3, USO1, DYM, ST3GAL4, FCGR3A, LRP2, OSGIN1, ANKRD30BL, RNF130, BNIP5, MYOF, PLEKHA5, ZNF763, TMEM200C, SLC39A12, PECR, KIF6, COL9A2, TMEM63C, ZNF217, NUP155, ITGAV, POTEH, YME1L1, RAD21L1, ANKRD36, FLYWCH1, SERPINE1, PSG5, NEB, EIF5B, FAM241B, PIP4K2A, FAM131C, RGPD2, HMCN1, CHIT1, RAB6B, ANKRD13C, PIP5K1C, AGBL4, OR4C5, REEP6, NOC2L, CHCT1, LZTFL1, TMPRSS11F, TRIO, INSYN2B, SLC6A8, KRT5, SERINC2, PI15, EHBP1L1, BRCA2, PLXNA2, SNAI2, GIGYF2, APOBEC3C, SEZ6L, HSD17B3, PLCH1, IRF2BPL, EHMT1, TSC2, CLDN4, PLD4, TUBGCP3, URI1, MOSPD3, AIG1, KRTAP13-2, SMOC2, DRD5, POLR3A, MYO7B, HPCAL1, CHRFAM7A, PRMT8, HTR7, CLIP2, KRTAP5-4, BRPF3, CSNK1G2, TESPA1, LSR, STS, PARP4, ACSL3, MEF2D, ST8SIA3, CFTR, RIPOR3, CDIN1, G6PD, RBM39, RYR2, UST, RPS27, GLRA2, AGAP6, S1PR3, ZFHX3, AICDA, FRG1, MYCBP2, ABCC10, VPS13B, CRHR1, NUDT10, OCRL, CCDC150, IRAG1, RAD50, DYRK4

Column: 41467_2019_10307_MOESM8_ESM.xlsx-D458_J3_SNP-i_HGNC_Ensembl_ID_supplied_by_Ensembl
Caption: BET-bromodomain containing genes, rescue genes, or their associated pathways (Supplementary Data Files 6 and **7**)  Supplementary Data 7
Genes (260): HPCAL1, TSC2, PECR, ZAN, TAS2R31, PDLIM4, CCL13, FAM131C, ZNF318, EHBP1L1, SERINC2, CLCC1, CRY2, NUDT10, TNFAIP2, MYRF, USO1, PAK2, S1PR3, MED13, EIF5B, PIP4K2A, ADAM8, OR4C5, STS, RAB6B, FCGR3A, ATR, PLCH1, ZNF141, ITGAV, CRYL1, OCRL, LRP2, TRIM37, ZNF33B, CRHR1, DDX46, CHRFAM7A, SEPTIN9, FBXW10, TIMM44, TMEM210, ZNF718, FLYWCH1, NXF3, AICDA, MUC17, IRF2BPL, PLXNA2, EPRS1, AGAP6, URI1, JAM3, PIP5K1C, KRTAP5-5, HTR7, INTS2, DISP3, DSCAM, PI15, COPS3, CPS1, KMT2C, CCNY, PSG5, UST, TMPRSS11B, TG, TMIGD1, BRPF3, RIPOR2, OR5H6, TRIO, BRINP1, AUH, LDHA, RAD50, WDR26, FRAS1, DYM, CSNK1G2, KCNIP3, TMEM63C, ABCC10, NDRG2, UROC1, RPS6KA3, FRG1, FGF10, MYO7B, TXNIP, PLEKHH1, PKHD1L1, CLIP2, ANKRD30BL, NLRP3, CD81, SART3, RAD21L1, KIF6, BRCA2, ZNF763, SERPINE1, CCDC7, TUBGCP3, FAP, SMOC2, ZNF729, GTF2B, WNK2, PITPNB, PHGR1, GPR55, APOBEC3C, TNFRSF11A, RIPOR3, BNIP5, MYOF, SEZ6L, POLR3A, LSR, PAPPA2, PM20D1, G3BP1, IGF2R, IRAG1, RGPD2, SLC34A1, MAN2C1, CFTR, TMSB10, FRYL, MPDZ, PARP4, USP7, OSGIN1, TAF1, ANKRD13C, TAS2R19, PTPN4, P2RY6, YME1L1, GLI3, VAV1, TFR2, HSD17B3, COL9A2, TRAF1, HSPA14, EHMT1, ZNF521, RYR1, AIG1, ANKRD36C, RUBCNL, OR2T8, KPNA4, DYRK4, IFNL2, PTCD1, CPSF7, TBXAS1, VPS13B, RNF130, GLRA2, HMCN1, KRT5, G6PD, TMPRSS11F, IL36G, TRIP11, SELE, ST3GAL4, ENPP7, GDPD5, INSYN2B, BEST4, EVI5, CAPN5, MYCBP2, UBXN11, CDIN1, ZFYVE26, ZFHX3, ANKRD36, OTOF, SHC3, SRL, URAD, CCDC150, PLEKHA5, ITCH, GALNT9, CHCT1, SEMA5A, CLIP1, CHIT1, SLFN12L, RTEL1, ASAH2, C10orf67, DDAH2, TSC1, AGBL4, NAT8, FAM241B, GTF2I, SSX7, TMEM200C, EP300, RPS27, ZNF217, PLXNC1, ACSL3, NEB, SLC6A8, STPG1, NUP155, TGM2, LZTFL1, KRTAP13-2, PRMT8, KCNQ1, RYR2, NOC2L, LEP, PLOD3, SBNO2, CLDN4, MEF2D, CD14, ZNF692, HLA-DQA1, REEP6, FRG2B, DEUP1, PLD4, RUSC1, MOSPD3, ST8SIA3, SNAI2, DRD5, KRTAP5-4, CEP164, ESRP1, POTEH, TECR, KIF1B, GIGYF2, SLC39A12, PLPP5, TESPA1, LAMA3, RBM39, SNTG2, HTR3E, FOLH1, CEACAM6, PAF1

Column: 41467_2019_10307_MOESM8_ESM.xlsx-D458_J3_SNP-i_HGNC_Previous_Symbols
Caption: BET-bromodomain containing genes, rescue genes, or their associated pathways (Supplementary Data Files 6 and **7**)  Supplementary Data 7
Genes (71): SERINC2, PARP4, SNAI2, STS, OR4C5, SBNO2, DRD5, GTF2I, URI1, PLD4, FRYL, TESPA1, LAMA3, IL36G, RUBCNL, OTOF, RTEL1, FOLH1, RBM39, STPG1, GLRA2, FAM131C, IRF2BPL, CCL13, PLCH1, KRT5, URAD, PIP4K2A, ZNF33B, RIPOR2, HMCN1, CD81, TMIGD1, TSC2, KCNIP3, ZFHX3, RYR2, CRHR1, REEP6, ESRP1, VAV1, PAPPA2, USP7, S1PR3, KMT2C, TRIM37, OR2T8, INTS2, ZNF141, IFNL2, PLXNA2, HLA-DQA1, TAS2R31, TMEM63C, COL9A2, ZFYVE26, MED13, MT-ND1, MYOF, INSYN2B, ACSL3, AGAP6, KIF6, MYRF, UBXN11, ST8SIA3, CAPN5, BEST4, CCNY, CCDC7, CLIP1

Column: 41467_2019_10307_MOESM8_ESM.xlsx-D458_J3_SNP-i_dbNSFP_Ensembl_geneid
Caption: BET-bromodomain containing genes, rescue genes, or their associated pathways (Supplementary Data Files 6 and **7**)  Supplementary Data 7
Genes (67): MPDZ, APOBEC3C, PITPNB, LEP, URAD, SELE, ITGAV, GDPD5, MYCBP2, TESPA1, GPR55, MYO7B, TMPRSS11F, RBM39, NAT8, SLC39A12, PLD4, INTS2, USP7, LSR, COPS3, DDX46, PLXNA2, FAM131C, LRRC74A, RYR2, BNIP5, EP300, TMPRSS11B, CLIP1, SBNO2, DRD5, ST8SIA3, OR2T8, VAV1, ZNF729, OR4C5, FCGR3B, EIF5B, TGM2, GLI3, TAS2R19, EVI5, MUC17, RIPOR2, LDHA, ABCC10, UST, PLEKHH1, FRAS1, TMEM200C, P2RY6, ZAN, RPS27, PLCH1, COA7, RGPD2, LAMA3, FRG1, AIG1, KRTAP5-4, CCDC150, NOC2L, TSC1, YME1L1, TAF1, TNFAIP2

Column: 41467_2019_10307_MOESM8_ESM.xlsx-D458_J3_SNP-i_dbNSFP_genename
Caption: BET-bromodomain containing genes, rescue genes, or their associated pathways (Supplementary Data Files 6 and **7**)  Supplementary Data 7
Genes (68): P2RY6, TNFAIP2, YME1L1, EP300, PITPNB, TMPRSS11F, FCGR3B, PLD4, MYO7B, TESPA1, USP7, DDX46, COPS3, EVI5, TMPRSS11B, GPR55, TMEM200C, SELE, KRTAP5-4, FAM131C, RYR2, MYCBP2, LAMA3, LDHA, PLXNA2, TAS2R19, ST8SIA3, INTS2, CCDC150, ZNF729, BNIP5, NAT8, MUC17, GLI3, RIPOR2, CLIP1, OR4C5, ABCC10, EIF5B, UST, ITGAV, LRRC74A, SLC39A12, FRAS1, TAF1, ZAN, GDPD5, LEP, APOBEC3C, VAV1, RPS27, LSR, S1PR3, NOC2L, TGM2, FRG1, AIG1, PLEKHH1, PLCH1, COA7, OR2T8, DRD5, RGPD2, URAD, SBNO2, MPDZ, RBM39, TSC1

Column: 41467_2019_10307_MOESM8_ESM.xlsx-D458_J3_indel-version_2_4
Caption: BET-bromodomain containing genes, rescue genes, or their associated pathways (Supplementary Data Files 6 and **7**)  Supplementary Data 7
Genes (284): ABAT, NVL, STX17, CFAP73, RREB1, ASCC3, ICAM5, IPO9, DENND3, BCL7A, MYH14, KCNIP4, GIPR, RBBP5, WWOX, ZNF569, NBEA, NDUFS1, MYADML2, POTEF, MRPS21, SLC7A9, MMEL1, TBC1D12, SNAP25, MAMSTR, AADAC, ADGRL1, CFAP45, ZFPM1, AKNA, RUMY3, TRUB2, NAPG, ITFG1, KIF5C, PZP, NFAT5, WEE2, SPNS1, DAAM2, YARS2, BICD1, DCBLD2, EBF2, SULT2B1, POTEB, TPM4, KCNN3, FOXF2, PALM2AKAP2, NCAN, ZNG1F, ACACA, SNX20, KPNA7, CCL11, MDN1, ADPRHL1, RPL23, ABHD16A, UBQLN1, FLT4, UGGT1, STK26, ERC1, NOP56, AKAP9, SLC35E2B, ZDHHC20, LEO1, CADPS2, OSMR, F12, GRHL3, LRP6, DIP2B, ZBP1, DNAJC11, ERN1, ITSN1, PPP6R2, RASIP1, AP2A1, ACSM2A, RPL13A, RBM20, EDAR, PRDM4, MSANTD1, SOX8, MRPL48, IQCJ, DLC1, EML6, DOK4, GLDC, LYRM1, MUC19, KNG1, SLC9B1, MYO1D, NTRK3, SCNN1B, HSF1, SORD, ABCB5, NEK5, ASXL2, HSD17B13, IRF8, PGS1, GMEB1, ATCAY, SBNO2, CAP2, ZNF254, FER, MED12, EPC1, SIGIRR, COL4A2, HAP1, KMT2C, ATAD5, IL1RAPL2, ADHFE1, RPS3A, PLA2G6, CHRM3, GAA, WDR33, RDH12, KATNAL1, FIRRM, MED12L, ELOVL6, ARIH2, FSTL5, CATIP, ANK2, SPAG9, HEATR6, JUP, DBH, CCDC61, CIMIP2A, GRID2, CYP2W1, CACNG6, SLC30A6, MUC2, VPS51, SLC4A1AP, DHTKD1, GOLGA8M, RORA, MDM4, GLI2, RIMKLB, DDHD1, EP400, PKN3, ITPR3, TRIM37, SYT1, ATP8A2, MSH6, DNAH8, RELN, ZNF236, CNTNAP5, ALDH1L2, DNM3, ZNF559, FANCE, RUSC2, YWHAG, EIF2D, MAJIN, AGAP6, TRAPPC11, TMEM67, NDRG3, PPL, GSTCD, PTPRG, PLEKHH2, SHC3, ZBTB11, MUC20, WDFY1, MINDY1, ACAP2, ZNF638, CA1, ATP2C1, ROCK2, CTSK, TBX20, ZFP57, PCNT, ZNF487, MUC16, CRYBB2, FOLH1, FHIP1A, GFRA4, PCDH11X, SNRNP27, CDK10, KIN, BABAM2, TM4SF18, AK9, ZNF512, PIP5K1C, FIBP, PHF11, RGPD1, COL4A3, PDCD2L, CMPK2, EYS, GLIPR1L2, SUPT16H, SELENOM, TRAF5, ERGIC2, DBF4B, SLC35B1, E2F8, TAFA2, LIPA, RARB, FBXO42, NPEPPS, REPS2, SIN3A, TTC9C, CDC40, LPO, TUBGCP4, CD99L2, GLRA2, SLC2A2, OTOA, GRAMD2A, EML1, PDPN, DSP, FGD4, AHCTF1, TXNRD1, DOCK10, IPPK, TMEM154, AMOT, HOXB3, DYNLT2B, IQCF5, TCP11L2, PARP8, ARHGAP29, NUTM2F, MMP16, SPECC1L, PAQR5, SH2D4B, TBR1, SLC2A14, ARSD, MARK3, RABGEF1, AK7, NAALADL2, PIEZO1, RRM1, PDE4DIP, ZNF595, CWF19L2, ROBO1, RPL21, ITGAM

Column: 41467_2019_10307_MOESM8_ESM.xlsx-D458_J3_indel-Unnamed_70
Caption: BET-bromodomain containing genes, rescue genes, or their associated pathways (Supplementary Data Files 6 and **7**)  Supplementary Data 7
Genes (5): ALK, ETV6, PDGFRB, BRAF, MYC

Column: 41467_2019_10307_MOESM8_ESM.xlsx-D458_J3_indel-Unnamed_228
Caption: BET-bromodomain containing genes, rescue genes, or their associated pathways (Supplementary Data Files 6 and **7**)  Supplementary Data 7
Genes (242): AHCTF1, CADPS2, SLC2A2, ZNF569, SLC2A14, CNTNAP5, TBR1, PZP, SLC35E2B, RABGEF1, MED12, RDH12, F12, DHTKD1, RBBP5, WDFY1, UBQLN1, CYP2W1, E2F8, WWOX, DOCK10, MAMSTR, KPNA7, HOXB3, RGPD1, TTC9C, RORA, IQCJ, GLI2, ARHGAP29, FIRRM, DSP, CCDC61, MYADML2, RPL23, CIMIP2A, IRF8, NAPG, PCNT, ROBO1, CAP2, NBEA, KIF5C, GLRA2, GLDC, FSTL5, TBC1D12, KCNIP4, ATP2C1, RPL21, PPL, YWHAG, MED12L, DNAH8, ARIH2, SORD, AKNA, TRAPPC11, SH2D4B, TBX20, TPM4, PTPRG, SCNN1B, NDRG3, DNM3, IPO9, HSF1, FGD4, ITSN1, NEK5, AK7, ASXL2, FIBP, DBF4B, CRYBB2, LYRM1, ACAP2, AKAP9, FHIP1A, FLT4, ZBP1, AADAC, ROCK2, RELN, SLC7A9, NFAT5, SYT1, ZFPM1, FBXO42, YARS2, ASCC3, TRUB2, GFRA4, KIN, PAQR5, OTOA, ADPRHL1, AGAP6, ERC1, ATAD5, CACNG6, NPEPPS, EPC1, TM4SF18, ELOVL6, RPS3A, GSTCD, TMEM67, ZNF559, ATP8A2, SEPTIN7, MARK3, RARB, EIF2D, IPPK, REPS2, PARP8, SNRNP27, DAAM2, HAP1, PIEZO1, STX17, TMEM154, TUBGCP4, MUC2, SLC30A6, TCP11L2, DBH, NCAN, MAJIN, PKN3, RPL13A, MDM4, SOX8, MSH6, PLA2G6, ABHD16A, SNAP25, LRP6, GOLGA8M, MMEL1, COL4A3, RBM20, OSMR, TRAF5, ZDHHC20, PPP6R2, TAFA2, SLC9B1, EML6, ZNF487, CMPK2, CDK10, ZBTB11, ALDH1L2, GRHL3, PHF11, MUC19, RREB1, ITPR3, ACSM2A, MDN1, ZNF512, LIPA, ATCAY, DCBLD2, SUPT16H, BABAM2, NTRK3, SHC3, KMT2C, WDR33, ANK2, LEO1, PCDH11X, ABCB5, RIMKLB, ZFP57, MINDY1, RRM1, EYS, CCL11, MMP16, BCL7A, DDHD1, VPS51, NAALADL2, SNX20, DLC1, CDC40, CFAP73, EDAR, FOXF2, MSANTD1, PDE4DIP, IQCF5, KCNN3, KNG1, DIP2B, MUC20, RUSC2, GRID2, CHRM3, SPECC1L, FER, PLEKHH2, UGGT1, FANCE, IL1RAPL2, CD99L2, PDPN, ZNF638, DOK4, ABAT, EBF2, SPAG9, AMOT, HSD17B13, DYNLT2B, SIN3A, WEE2, SLC35B1, SPNS1, PIP5K1C, DNAJC11, ITFG1, POTEF, ARSD, NVL, GMEB1, MRPL48, CWF19L2, SLC4A1AP, ADHFE1, JUP, NUTM2F, COL4A2, KATNAL1, FOLH1, POTEB, CTSK, NDUFS1

Column: 41467_2019_10307_MOESM8_ESM.xlsx-D458_J3_indel-Unnamed_229
Caption: BET-bromodomain containing genes, rescue genes, or their associated pathways (Supplementary Data Files 6 and **7**)  Supplementary Data 7
Genes (270): WWOX, SYT1, DSP, MUC16, TRAF5, MMP16, MED12, PHF11, TTC9C, HSD17B13, SLC7A9, CRYBB2, RBM20, DENND3, ITGAM, SOX8, ZNF512, MAMSTR, SPAG9, FER, ZNF595, MDN1, ROCK2, NUTM2F, RGPD1, PLA2G6, FIBP, CADPS2, KIF5C, TRUB2, MMEL1, PIEZO1, ITSN1, TM4SF18, MSH6, SEPTIN7, MYH14, NDRG3, ZBTB11, IRF8, UGGT1, GSTCD, ACAP2, CA1, ABAT, GLI2, ATP8A2, CNTNAP5, DHTKD1, FLT4, DNAJC11, PARP8, FOXF2, KMT2C, IQCJ, DNM3, ERC1, CACNG6, STX17, SPNS1, COL4A3, TBX20, COL4A2, NTRK3, GMEB1, NCAN, RARB, EP400, PLEKHH2, AGAP6, ROBO1, MAJIN, RDH12, EDAR, AKAP9, NPEPPS, FHIP1A, ERN1, TBC1D12, TRAPPC11, SORD, MDM4, DNAH8, BABAM2, TMEM154, DLC1, ARIH2, ATAD5, HOXB3, HAP1, PIP5K1C, SLC2A14, ZFP57, SHC3, WDR33, MYADML2, FGD4, RRM1, RBBP5, MYO1D, RPL21, FOLH1, ZFPM1, LEO1, SLC2A2, F12, LIPA, ICAM5, PDE4DIP, ASXL2, RIMKLB, ATP2C1, ZBP1, ZNF254, SUPT16H, SLC4A1AP, ASCC3, WEE2, EPC1, KPNA7, KCNN3, SCNN1B, TPM4, OSMR, RREB1, AKNA, DDHD1, RASIP1, RUMY3, AP2A1, IL1RAPL2, KNG1, RPS3A, SLC30A6, E2F8, GRID2, SLC9B1, MUC2, RPL13A, EML1, RABGEF1, EIF2D, ANK2, SNX20, CTSK, CDK10, FIRRM, ZDHHC20, PKN3, EML6, ABHD16A, BCL7A, EBF2, LRP6, TUBGCP4, CHRM3, REPS2, GFRA4, MARK3, SNAP25, TCP11L2, DAAM2, MUC19, IPO9, BICD1, ZNF569, GIPR, CWF19L2, POTEF, RUSC2, IQCF5, YARS2, AK7, AMOT, NAALADL2, CD99L2, RELN, OTOA, ADGRL1, SNRNP27, MSANTD1, HEATR6, ADPRHL1, CIMIP2A, MED12L, ZNF487, CYP2W1, RPL23, PCDH11X, ITFG1, ARSD, ADHFE1, NBEA, PRDM4, FSTL5, NFAT5, GLDC, DCBLD2, SIN3A, DOCK10, HSF1, ACACA, FANCE, DBH, PPP6R2, DOK4, CDC40, PAQR5, UBQLN1, CCDC61, NEK5, KCNIP4, PDPN, CAP2, KIN, AHCTF1, ACSM2A, TRIM37, SLC35B1, TMEM67, PCNT, PZP, SLC35E2B, CMPK2, ELOVL6, PPL, SBNO2, ZNF559, LPO, TAFA2, ATCAY, JUP, WDFY1, SPECC1L, AADAC, CFAP73, PDCD2L, GLRA2, MUC20, VPS51, NDUFS1, FBXO42, POTEB, GLIPR1L2, SH2D4B, NVL, ZNF638, RORA, IPPK, ALDH1L2, ARHGAP29, DYNLT2B, ABCB5, KATNAL1, DIP2B, NAPG, MRPL48, DBF4B, GOLGA8M, LYRM1, SULT2B1, ITPR3, MINDY1, TBR1, PTPRG, ZNF236, CCL11, GRHL3, EYS, YWHAG
